Gene lists read by software from the paper's tables and supplementary files (Rummagene). Names were converted to human gene symbols, whatever the organism studied; row order is not kept.

Genes (17): A2M, ACTA1, ACTA2, APBA1, CTNNB1, DVL2, ERBB4, ERN1, FURIN, GSK3A, GSK3B, JUP, LRP1, LRP2, MAPK1, MAPK11, MAPK9
Column: 1471-2105-13-S7-S10.nxml--Gene
Caption: Alzheimer-related genes, we selected 33 genes that have more than 10 protein-protein interactions (Table **2**)  33 Alzheimer-related genes with many PPIsMAPKAPK5MMP1MMP14MMP7MMP9NOTCH1NOTCH2PKN1PLAUPRKCBPRKCDPRKCGPRKCQTRPC1TRPC3WNT3A

Genes (16): MAPKAPK5, MMP1, MMP14, MMP7, MMP9, NOTCH1, NOTCH2, PKN1, PLAU, PRKCB, PRKCD, PRKCG, PRKCQ, TRPC1, TRPC3, WNT3A
Column: 1471-2105-13-S7-S10.nxml--Gene_1

Genes (6): AR, CASP8, CASP9, CTNNB1, PRKCZ, PSEN1
Column: 1471-2105-13-S7-S10-S1.xlsx-red_nodes_in_figure_10-Gene
Caption: The protein-protein interaction network in Figure **1**  Additional file 1Average z-scores of the expression levels of the proteins in Figure 10. The average z-scores of the expression levels of the red nodes (AR, PRKCZ, CTNNB1, PSEN1, CASP8, CASP9) and the protein names of the green nodes in Figure 10  Click here for file

Genes (7): AKT1, APP, CASP3, CYCS, GRIA1, GRIN1, GSK3B
Column: 1471-2105-13-S7-S10-S1.xlsx-red_nodes_in_figure_10-Interactor

Genes (41): AKT2, APAF1, BCAP31, BCL2, BRCA1, CANX, CASP4, CASP6, CDH1, CDK5, CDKN1A, CREB1, DCTN1, FOXO1, GATA1, GRIPAP1, GSN, HNRNPU, HTT, ILK, MAPK8IP1, MAPT, MCL1, MDM2, MDM4, NF1, PKN2, PRKACA, PRKCB, PRKCQ, PRKDC, PSEN2, PTPN1, PXN, RAC1, SNCA, SPTAN1, TRAF3, TSC2, XIAP, YBX1
Column: 1471-2105-13-S7-S10-S1.xlsx-green_nodes_in_figure_10-Gene_symbol

Paper: PMC3348019
